Paper: PMC13625061
Gene lists read by software from the paper's tables and supplementary files (Rummagene). Names were converted to human gene symbols, whatever the organism studied; row order is not kept.

Column: SC-OLF-D6SC06072B-s001.pdf-39-Unnamed_2; SC-017-D6SC06072B-s001.pdf-39-Unnamed_2
Genes (9): C12orf57, C5, C6, PC, C3, C4A, C9, C7, C2
